Paper: PMC7979824
Source: Rummagene, which extracts columns of genes from supplementary tables. Genes are given as human symbols even where the study used another organism, and not in the table's order.

Column: 41419_2021_Article_3558.nxml--Gene_Name
Caption: HPSCC and matched adjacent non-tumor tissue samples. The experimental process is shown in Fig. **1**  Top ten upregulated circRNAs in HPSCC tissuesZNF644CUX1ABCC1PAK1LRP5LSIPA1L2PGAP1ZFC3H1PALLDSOX6
Genes (9): ABCC1, CUX1, PAK1, PALLD, PGAP1, SIPA1L2, SOX6, ZFC3H1, ZNF644
